Paper: PMC11896706
Source: Rummagene, which extracts columns of genes from supplementary tables. Genes are given as human symbols even where the study used another organism, and not in the table's order.

Column: rsob.240330.nxml-Table_1-protein_name
Genes (28): HSF1 MDM2 EP300 PRMT5 CENPA GADD45A TAF4 HSPA1A SIRT1 GNL3 TERT SRSF1 CTCF WRAP53 SRSF3 RUVBL1 NUP153 HSF2 DDX21 SIRT6 NUCLEOLIN RPL11 RAD51 SMC1A PML TAF15 GTPBP1 CENPB
